Source: Rummagene, which extracts columns of genes from supplementary tables. Genes are given as human symbols even where the study used another organism, and not in the table's order.

Genes (427): GRAP, OR13D1, UGT2A2, SPATA31F1, KRTAP6-1, PCYT1B, BRD8, INTS9, ADHFE1, HSD17B3, HS6ST3, ATP9B, MTUS1, NLRC3, OR5D18, APOL3, OR52R1, KCNK13, BAIAP2L1, ARHGAP9, EMX1, YWHAE, SAMSN1, GRIK3, CANX, CAMKK2, CABP2, FYB1, ZNF471, PNMA8B, TMEM266, CAPZA2, PPP6R2, HNRNPA1, GLS2, HRNR, KSR2, TCEA2, ZNF326, RAB4A, COX7C, RNH1, SHOX2, GPR155, GTF2IRD2, GPM6B, LDOC1, NLGN1, TMEM82, SOX21, CYP4F8, ZNF229, CHCHD7, H2AC12, FKBP2, RAB41, BRWD1, WDR26, SIRPB1, CCM2L, GDF5, KRTAP25-1, CRIPT, SHARPIN, OR10Q1, RPS26, RGS7BP, CLRN1, HMMR, LCE6A, DIAPH1, SEC61A1, POU3F2, TTLL13, LZTS1, CPLANE2, GADD45GIP1, EPB41, S100A14, LRRC1, FAM47C, TMA7, PANX2, RELN, SLCO1B3-SLCO1B7, CD180, RPSA, RPL23A, ZNF780A, PRR23C, OR2M4, IL37, ITM2A, PM20D1, SPATA45, CYP46A1, UBXN10, PMS1, LIMS2, MIPOL1, ENTHD1, SGCB, SEC13, H2BC9, OR9K2, ZNF71, OR13F1, SEPTIN7, ZNF275, ZMYM6, CCL4L1, CD84, C6orf58, C11orf87, CSPG5, COL27A1, STOML3, SPACA4, RAB37, DPYD, RBM14, LYPD1, SH3KBP1, CFAP74, CFHR2, RHEB, TRPS1, RBM20, RPGRIP1, MTCL2, NEXMIF, BPIFB6, SLC11A1, CFL1, ARHGAP33, STMN2, RASGRP3, BARX2, URGCP, HTR2C, KIF18B, RYR2, FTSJ3, UNC93B1, KRT74, SCNN1D, ERG28, HID1, ASS1, PTX4, CFAP43, MT1B, ZNF846, HHIPL1, KRTAP5-5, PSMD2, ABCG4, CDNF, DNAH17, MBOAT1, RPS4X, SLC35E4, SOX10, C10orf53, SLC20A1, CNST, DIO2, TPP1, OR1D4, ZNF90, ATP1B3, PRDM9, CCDC59, SCN5A, TRIM66, FSIP2, PGF, AMER1, TRAF3IP3, FOXP1, RPL29, XKR4, PAX6, UMODL1, ERICH5, PKNOX2, TNXB, SPHKAP, ADAMDEC1, YJEFN3, KIR2DL4, LCN1, OR4Q3, SYT6, LGALS14, IL22RA2, PAEP, NRXN1, GAB4, NKX1-1, LRRK2, GH2, GALNT14, LCE2B, ELFN2, AUTS2, DMGDH, MAT1A, ZNF41, NPTX1, AGBL1, TM6SF1, KLF2, GPR45, GDPD4, OR2J2, C2orf69, FARSA, UBC, ADH6, RPL21, SHISA2, GRHL1, CARD9, MRC1, C6orf120, EMB, SMDT1, NAA40, CNBD1, EPN2, LCE5A, VSX1, FER1L5, GPER1, TTC39A, KCNJ13, TTC16, TLN1, HS3ST4, SDR16C5, PHF21B, FIGNL2, COX20, GCNT2, IL17C, ANKRD62, SUSD3, APOC3, LDHAL6A, LIMS3, UNC5D, COL8A2, LRRTM2, SRRM4, TRAPPC10, LCE4A, HNRNPA2B1, OR8B8, SEPTIN3, THOC6, TRIM62, TUBB2A, SET, KRTAP4-5, GRPEL1, ZNF608, ZNF883, PAX1, CKMT1A, IMPG1, KRAS, FAM234A, CTNNA3, DCAF4L1, SON, RIPPLY1, WDR97, ZSCAN12, ANKRD30B, OR51E1, TMEM221, SPMIP6, GABRA6, RPS8, RPL5, BTNL3, TP53I3, SLC22A7, ARID5B, AREL1, MYO16, PPIB, MSH2, CASKIN1, PIK3R5, TJP2, OR2G6, RBBP8, SLC43A2, SPRED3, RNF166, TEX26, SOWAHA, S100A7A, DYDC2, ZDHHC20, VWCE, EPGN, CPNE5, SKIC3, TLCD3B, CD209, MRPL19, RBM33, ZNF701, CLIC4, BMAL2, BANF2, KRTAP3-3, SYNM, IYD, UFD1, CLSTN2, ZNF135, NXNL2, SPAG8, CTSG, ANKK1, PARK7, FABP5, NPHP4, CLDN1, CNTN6, DLGAP5, ZNF3, GPR78, NAXE, RPL37, ZNF347, NANS, IGSF1, NHERF4, OLFM3, ARID3C, FTH1, ATF4, RPL17, OR1C1, GKN2, SYT4, PHC1, NKAIN3, FAM9B, RBIS, WFIKKN2, ZNF562, KRTAP20-1, BEND5, NAP1L4, ZNF420, GYPA, PACSIN1, ZDHHC23, OR5K1, TREML1, SLC25A32, CTPS1, PRSS16, MYT1, CCDC38, NYAP1, FIBIN, KCNH5, H2BC13, SPATA31A3, ATR, SLC34A1, ZNF738, ZNF311, OR6Y1, SCYL2, AWAT2, OOEP, P2RX6, ZSWIM2, SOX14, TAF4B, GFPT1, INCA1, CSTF3, ABL1, SLC10A7, NINJ2, SLC10A4, MDP1, KRTAP5-11, CLDN19, FAM20B, SH2D1A, RPL32, MON1B, PDE1C, ARRDC4, NGEF, DDRGK1, CRISP3, ARHGAP30, CAPZA3, TMEM175, ATP5MF, TASL, USP17L2, SH2D7, SNTB2, LCE1C, ANKUB1, SERPINB6, TRAPPC2, COL22A1, APRT, TUBA1C, EPHA10, TM4SF1, SDCCAG8, RPL26, CBLN2
Column: oncotarget-06-27239-s003.xlsx-fold_change_up-Unnamed_1
Caption: or without Bevacizumab treatment (n = 3 for each group) (Supplementary Table S1 and **S2**)

Genes (436): ABHD2, MLLT6, NAA16, SNRPB2, GALNT11, PPAT, DIRAS3, NRARP, SKP1, BTBD10, CD164, OR2AG2, POU2AF2, ADO, POTEM, VSTM4, ST13, SRGAP2, IL1RN, ANKRD42, NEUROG2, CYBRD1, SYPL2, PPP3CB, HSPA12A, TSPYL6, STAG2, ZBTB43, CSGALNACT2, PTGER2, RELB, MYH7, LRRC1, ASPNAT, KDF1, KIAA0408, RANBP6, TMEM64, ATG3, VIPAS39, TAF2, ZNF99, KLHL30, BMP7, GCK, PELI3, SYVN1, LSS, YTHDF2, ATG4C, PBX2, FAM135B, PLAAT5, PBX3, ACAA1, GEM, HMGA2, LTN1, HMCN2, PTP4A1, ZNF333, RPL24, STK39, EPHX3, PXYLP1, PRICKLE2, SH2B3, ZMYND8, SYAP1, IGIP, STEAP1, PODXL2, SLC17A5, TIPRL, AP3B2, ANKIB1, NID2, RNF14, RD3, ITGB5, LGALS3, PNPLA3, DCP1A, UCHL5, ARHGEF4, DIP2B, TINCR, PLAGL2, HNRNPA1L2, HCFC1, NSD3, DKK1, DOC2A, RTRAF, SAXO4, SCAPER, DNAJB7, TAF5L, GGACT, ANKHD1, ITIH5, SP140, IGBP1, SARS2, PLEKHG2, SALL3, SSH2, KCNC1, MRPL12, BTBD3, OBI1, ZBTB14, ARSK, ITK, USP34, PCDHGA8, TP53BP2, CCNG1, DCAF12, SLBP, RPL31, SMG1, ZNF304, PFKL, CDC50A, PKIG, DOC2B, SSB, ZNF292, CDK8, ANKRD10, AFTPH, IFT25, CCDC30, POTEF, LBX1, NTNG2, PI4K2B, GNA13, ANKRD29, ZNF621, PLPPR4, MLLT3, OR2H1, RTCA, TOPAZ1, SLC39A10, SEC31A, TMEM25, FAM13B, HSP90AB1, BTK, MCTP2, CCDC197, TRAK1, TNS3, MAFB, IFITM2, DMKN, TMCC2, NFKBIZ, NBAS, ATP5F1E, HTR1A, DYNLRB2, DMRT1, IL18RAP, SEPTIN7, ZNF785, PPP1R12B, MAGI3, HNRNPH3, IL33, H4C6, ADCY9, PDZRN3, CCDC174, LRRC31, ARL13B, ALDH1L1, UBE2E1, WARS2, ADGRG2, EIF5, AS3MT, TBX19, DHCR7, CASKIN1, CERS3, PLEKHG3, ERGIC3, B4GALNT2, LRP1B, CAPRIN1, OR2F1, PDE4DIP, QRSL1, TIGD3, SBSN, FCF1, SVIL, EIF4A2, CPSF6, PHF3, LGR4, RPL34, ABI3BP, PPHLN1, TAS2R20, LRRC8B, SHROOM3, OPTN, AJM1, RIPOR3, HMGN4, ACSL4, SPATA1, XRCC5, CMC1, CYTH1, H3-4, SLC38A2, KATNBL1, LRRC8E, FAT4, STK17B, RPL28, HMBOX1, DTWD1, ARHGAP20, EARS2, LRRC58, TGM4, RNF168, PLEKHM3, ULBP1, VMA22, GOLGA6L2, BCORL1, RNF186, OTUB2, ABCA8, TRAPPC2, LIFR, NRP2, ARHGAP32, MOSPD2, EIF4B, PSG2, NDUFS3, NAB1, PSME4, PGA3, TNFAIP3, CASP8AP2, ADAM18, RGS17, RAP1GDS1, CXCL3, ANXA4, ANGPT1, SQLE, SEC23IP, CHD6, HSCB, HDDC2, USP37, SYMPK, MTM1, PXMP2, SNAI2, SPRTN, MEMO1, CCDC167, LZTFL1, BCL6, ACSF2, PTPRR, TMBIM4, KAT6A, TMEM273, EEF1A1, RRAGB, FNDC8, KLF3, SCAMP1, LHX6, NAPEPLD, RAB23, SLC25A43, UQCC1, BCL11B, MAP3K8, ABLIM3, HEATR5A, SHTN1, PFDN2, CLMN, LEO1, PLPP3, VWC2, QRICH1, GPC6, MRPL1, TET1, MDFIC, ZBTB20, TEX30, TMEM87B, CXCL8, RNASEH1, ADA, EPB41L5, CIZ1, GNL1, EIF2S1, GPR180, PALM2AKAP2, LRRC41, IL1R1, ZSWIM6, CRYZ, SUSD5, HSD17B6, ENPP2, GUCY1B1, THEM4, GDAP1L1, RSF1, FTHL17, ZSCAN25, TSPAN13, RPS6KL1, FAM3B, OR6B2, IRX6, SRF, CC2D2B, RNF130, SLMAP, HIF1A, ELOVL5, EMC4, ARMH4, CCR1, CXCL2, C14orf132, HMGCS1, PGAM4, EGR3, VRK1, NPHP4, KLRG1, FAM53B, KRTAP1-3, PRRT4, DZIP1, ITPRID1, FEM1C, CEBPA, TMEM132E, SS18L2, MARCKSL1, ADGRB3, TMPO, CCSER2, CLRN3, DUSP8, LATS2, ZSCAN1, FOXB1, TMEM72, KIF16B, PBRM1, NDST3, DNAJC7, ECPAS, MLF1, MAPKAP1, BLMH, ZC3H12A, DTHD1, GORAB, DSEL, ADAMTSL5, HS3ST3B1, EIF1B, CLDN14, NFASC, GGTLC2, YWHAQ, AKNA, FRMD7, KDM6A, NDEL1, NRG2, SLAIN2, SERPINB3, RFX5, SNX3, ASAP1, SNAPC5, SMARCAD1, LIF, JADE3, TBC1D2B, C12orf75, TRIML2, SMNDC1, ARFGAP3, OAT, CLEC2D, TLNRD1, C17orf58, MATN2, AMPH, DCAF6, SERPINB4, C19orf38, KLHL29, ADAMTS7, FAM43A, QTMAN, PPEF2, MTO1, PRPF38B, LRRC37B, CEP170B, SWT1, EIF2AK3, PRPS1, VAV1, COL27A1, TMEM47, MMP20, PKP4
Column: oncotarget-06-27239-s002.xlsx-fold_change_down-Unnamed_1
Caption: orthotopic xenograft tumors with or without Bevacizumab treatment (n = 3 for each group) (**Supplementary Table S1**)

Paper: PMC4694986
